Source: Rummagene, which extracts columns of genes from supplementary tables. Genes are given as human symbols even where the study used another organism, and not in the table's order.

Genes (18): PTPRM PWP1 FARP1 MGMT LRRTM4 C21orf91 UBN2 SCAMP1 NBEA DPP10 GPC6 ARHGAP23 PCOLCE2 LMO7 SHPK QTGAL LUZP2 VGLL4
Column: 41598_2021_Article_85881.nxml--Gene
Caption: The brain meQTLs associated with Subs, rs**4**  Brain methylation quantitative loci (meQTLs) of the associated SNPs–HSBP1 (promoter)HS3ST2SKI (Promoter)RPS6KA2C1orf132C2orf48MEIS1ZNF608PIK3R1TNXBLINC00602KCNH2FBXO16ITPRIPIFI27DYNC1H1NDRG4C17orf82AATKTHRAMICAL3LHFPL2PCBP1 (Promoter)FAM133B (Promoter)ELF2FAM160B2

Genes (22): MICAL3 PIK3R1 FBXO16 ITPRIP LMTK1 ZNF608 MEIS1 NDRG4 IFI27 RPS6KA2 ELF2 LHFPL2 KCNH2 RRM2 FHIP2B HS3ST2 DYNC1H1 PCBP1 THRA HSBP1 TNXB FAM133B
Column: 41598_2021_Article_85881.nxml--CpG_gene

Paper: PMC7990941
